Paper: PMC9035655
Source: Rummagene, which extracts columns of genes from supplementary tables. Genes are given as human symbols even where the study used another organism, and not in the table's order.

Column: mmc1.docx-3-Gene
Genes (28): AFF1, ARHGEF10, BCR, BRCA1, BRCA2, CASP8, CDK6, CHEK2, CHIC2, CNTRL, EML4, ERBB2, FANCD2, IGF2BP2, ITGAV, LATS2, MSH6, MSN, NFE2L2, PBRM1, PLCG1, PTPN13, REL, RNF213, SEPTIN9, SMO, TNC, WRN

Column: mmc1.docx-4-Gene_1
Genes (21): BAZ1A, BCORL1, CANT1, CCNB1IP1, CDKN1A, CLTCL1, COL1A1, COL3A1, CTNND2, EZR, FAS, FAT4, FEN1, FIP1L1, HMGA1, LMO1, MAP3K1, NCOA1, NTHL1, POLG, SF3B1

Column: mmc1.docx-4-Gene_2
Genes (20): CDKN1B, CLTCL1, ERBB3, EZR, FANCF, FAT4, GOLGA5, NUTM2B, POLG, PRF1, PRPF40B, PRRX1, RALGDS, SMAD3, SMAD4, SOX21, TFG, TNFRSF17, TRAF7, ZNF521

Column: mmc1.docx-5-Gene; mmc1.docx-7-Gene_symbol
Genes (13): BCORL1, CHIC2, CTNND2, FAS, GOLGA5, HMGA1, IGF2BP2, ITGAV, MSN, PLCG1, PRF1, SMAD4, TFG
